Source: Rummagene, which extracts columns of genes from supplementary tables. Genes are given as human symbols even where the study used another organism, and not in the table's order.

Genes (88): TBX1, TMEM33, RRAD, RTL10, SIGLEC15, PEX26, DGCR2, CMTM4, CES2, CLTCL1, SLC25A1, CMTM1, NSUN7, TUBA8, ELOA2, LOC102724197, ATP6V1E1, FIP1L1, CA7, NAE1, PDP2, PHOX2B, SEPTIN5, GNB1L, CDH16, PIAS2, ESS2, BID, TK2, SLC30A9, HDHD2, BEND4, SLC14A1, SKOR2, TXNRD2, C22orf39, ATP5F1A, CDC45, DYNC1LI2, UCHL1, USP18, BCL2L13, GSX2, ST8SIA5, HIRA, SLC14A2, CES4A, MRPL40, CMTM3, CIAO2B, EPG5, CDH5, MICAL3, BEAN1, TERB1, SCFD2, COMT, IER3IP1, RASL11B, KATNAL2, ARK2C, PDGFRA, CMTM2, CKLF, KIT, ARK2N, CBFB, N4BP2, CDH11, LIMCH1, CHRNA9, PRODH, LNX1, UFD1, HAUS1, LOXHD1, DGCR6, GP1BB, APBB2, GSC2, PSTPIP2, RHOH, CHIC2, CLDN5, DCAF4L1, TSSK2, RBM47, CES3
Column: NIHMS559595-supplement-1.docx-2-Gene_HGNC
Caption: participant ages ranged from 7 – 94 years and 41% of them were male (**Supplementary Table 1**)

Paper: PMC4259854
